Source: Rummagene, which extracts columns of genes from supplementary tables. Genes are given as human symbols even where the study used another organism, and not in the table's order.

Genes (16): CHD9 CHD7 EP400 RAD54B CHD1 CHD8 CHD5 SRCAP SMARCA1 SMARCA5 CHD2 SMARCA2 CHD6 ATRX RAD54L RAD54L2
Column: v1.xml-Table_1-ATPase

Paper: PMC3110148
